Paper: PMC2565588
Gene lists read by software from the paper's tables and supplementary files (Rummagene). Names were converted to human gene symbols, whatever the organism studied; row order is not kept.

Column: pone.0002318.s007.xls-ProstateCustomPanelV2-Table_S2_Genes_Relevant_to_Prostate_Cancer_Progression_Included_on_an_Illumina_DASLTM_Custom_Array_for_selection_criteria_see_footnotes_below
Caption: 13 high quality expression microarray studies of prostate cancer aggressiveness (See Tables S1 and **S2**)  Genes Relevant to Prostate Cancer Progression Included on an Illumina DASL Custom Array (for selection criteria see footnotes below).(0.16 MB XLS)  Click here for additional data file
Genes (426): CCK, THSD1, BAIAP2L2, PDGFRA, PSCA, TAX1BP1, AURKA, HELZ2, GLUD1, TAF1C, MYBPC1, LRATD2, CCN4, MFF, PYCR1, DIO2, NR4A1, GFUS, PHLDA2, UTP23, TRIM29, RARA, BAG1, SNRPE, FBXO32, ITGB3, CSTB, MAOB, PPFIA3, LTF, KRT5, HSD17B4, ITPKA, DYRK2, COPB2, CNN1, NOX4, SNTG1, SDC2, CCNC, TNFRSF21, RECQL4, ERN2, PTCH2, SLC44A1, HCFC1, ST3GAL1, TLX1, CRACD, MYC, STARD10, EEF1A1, JUND, SFRP4, TSC1, SIGMAR1, TGM2, SNTB2, ITGAV, CHGA, IL6R, E2F4, DHX9, RNF114, HPRT1, FLRT3, CLU, STEAP1, PEMT, GNPTAB, SOX15, SLC45A3, ATN1, GNB1, DNAJB1, EIF3H, PHACTR2, MAPK1, GMNN, SPDEF, JUN, SCNN1A, RNF139, GLRX2, GSK3A, ALAS1, JUNB, AMACR, OAZ2, NAAA, LOX, MRPL13, GBX2, HOXC6, CTSB, SOD1, NRP1, MSR1, NDC80, EPS15, TMEM45B, BIRC7, KPNB1, HSPB1, KLK2, HPN, DEPTOR, ALOX15B, DSP, TFG, GSTT1, HSF4, FAS, ISL1, HSD17B6, ABCC5, ENY2, KLHDC4, ACOX1, ANXA2, TIMP1, MXD1, AZGP1, EHMT1, FASN, F2R, FAM8A1, SMARCC1, NBL1, KLK3, PUF60, CES1, GDF15, EVX1, MKI67, MYCN, MARVELD3, GRB7, BCS1L, C8orf76, EPHA1, NEFH, EHMT2, CYP2C9, MTPN, COL1A2, HDAC9, SEC14L1, POSTN, TSPAN13, AGO2, ZNF511, PTN, ST3GAL5, MLST8, HDAC7, YIPF1, CXCL14, ACTG2, PDGFRB, SKIL, ZNF7, CRIP1, RLN1, TSPAN14, TARP, GNAS, PDLIM5, SLC43A1, PTP4A3, TPX2, PKHD1L1, YWHAZ, ZNF34, RNASEL, SYT4, CHAF1A, THBS1, BAP1, RNGTT, SQLE, ETV1, KRT15, TPD52, SMPDL3B, RABEP2, FXYD3, AAK1, EGFR, TEPSIN, TBP, EDNRA, COPS5, KLK4, SRD5A2, REPS2, AURKB, PIK3CD, GUSB, TAF2, ELAPOR1, COMMD5, STIP1, MCM7, CYP27A1, GDAP1, ADCK5, GOLM1, KIFC2, IGFBP3, ASAP1, FLCN, HAS2, IGFBP6, PTPRN2, MYH11, RAP2B, PARM1, MSMB, EPN1, POU2F1, APEX1, TFRC, CHRAC1, BUB1, DECR2, LTBP2, SOCS7, HOOK1, TGFBR3, YWHAB, G2E3, P3H2, AFDN, ACP2, CYP3A5, DLGAP1, MALL, DDC, CDS2, HMBS, GNE, FOS, GEMIN4, SLC20A1, ANGPT2, SDHB, ARMC5, FBLN1, CD38, IER3, SCARB2, SPINT1, RELA, LGR4, C1orf115, CAMTA1, EDNRB, ALDH1A2, SERPINB5, EZH2, PRSS8, INHBA, NETO2, BAK1, SLC14A1, ECI1, FMO5, UBE2J2, TUBB, TMEM71, F5, PAGE4, CTHRC1, PLA2G7, CCNB1, CPEB3, MYLK, HMGCR, STEAP2, PASK, PTGER3, ADGRL3, NUP98, ANPEP, WAS, SCD5, NDRG1, AFF4, HACD2, DOCK5, MTHFR, BGN, ITPR3, SF1, PPIA, GREM2, GNA15, RIPK1, LSAMP, ANK3, CEP15, MAPRE2, DGKA, ESR2, ITPR1, FAM13C, CYRIB, ST7, MTR, ATAD2, MARCKSL1, ZNF655, RGS1, RAB8A, RNF185, GABRG2, ETV6, ERG, PBOV1, PARD3, EPPK1, TMEM131L, VGLL3, RRAGC, CD4, EPHB4, SNTB1, ATP5F1D, ELL3, TYW2, CYB5A, CD44, SDHC, ALCAM, TRPS1, DENND3, EMP2, MTPAP, MEIS2, PGK1, CDKN3, ATP5PF, MED30, NKX3-1, HTR2B, FMOD, CHTOP, ACY3, KHDRBS3, SCRIB, MET, EGR2, PYCR3, VAMP2, NDUFB9, ACP3, PGF, PIAS2, HNF1B, FOLH1, FAM91A1, CD69, CDC42EP5, PLXDC1, ABCA5, XDH, RHOA, ZNF251, ENPP2, KLF6, KMT2A, TNFRSF11A, PHF8, ZFP36, CRISP3, DIRAS3, KDM4B, TRIM38, SAMD12, EGR3, ZHX1, CTNNB1, ST6GAL1, FEV, PHF20L1, EPCAM, WASHC5, RAD21, TNFRSF11B, GPR137B, PDIA5, RNF2, SQOR, TNIP1, TRPM8, MPP7, MEF2C, NACC1, MAPK3, TBC1D31, VEGFB, IMMT, USP22, FDPS, WNT5A, EFS, PURA, B2M, TMPRSS2, FGFR2, IFNGR2, SORD, POLR1C, TPD52L2, DENND4B, NTAQ1, TCF7, NPEPL1, GRB2, FBXW11, RDH11, CDC42EP2, MTSS1, UBE2L6, ACACA

Column: pone.0002318.s008.xls-Sheet1-Unnamed_1
Caption: under-expressed in the SYS cases versus the PSA controls (p<4.86×10−5, Bonferroni correction for p<0.05). **Table S3**  Genes from Commercially Available Illumina DASLTM Cancer Panel and Illumina DASL Custom Array Ranked by Increasing P-Value.(0.21 MB XLS)  Click here for additional data file
Genes (813): PTCH1, PARP1, CXCL14, TGFBR3, MAPK3, CSK, UBE2J2, PARD3, RASA1, PTN, RAP1A, STIP1, PPFIA3, ATM, EPHB4, CSF3, SCNN1A, AAK1, FASN, SMARCA4, OSM, PPARD, SMAD2, FGF6, FGFR1, POSTN, ITGB3, PIAS2, ALK, FLCN, FANCG, FAS, S100A4, MMP7, CES1, TK1, CDC42EP2, PYCR1, CAMTA1, TAF1C, RAP2A, ERBB2, FLT1, RABEP2, FYN, LTF, ITGB4, RELA, LSAMP, PBX1, TSPAN13, CBL, DENND4B, CNN1, FZD7, CSF2, IL6R, PEMT, JUN, PKHD1L1, BCL2A1, PRCC, CPEB3, STK11, TERT, MAPRE2, ABCC5, ST3GAL5, NEFH, F5, ALDH1A2, SRD5A2, CASP3, HSD17B6, GNA15, GDAP1, RAD50, PHLDA2, LGR4, CHEK1, IL3, MMP9, MTHFR, BMI1, AXL, CDS2, EXT2, DAP3, KMT2A, WT1, ABCB1, CDKN2A, COMT, DCC, ELL3, LOX, VAV1, IL4, MYB, HDAC1, TGFBI, RAF1, COL1A1, TSPAN14, FAM8A1, ERG, SOD1, XDH, KDSR, BLM, MTOR, B2M, CYP1A1, BCL6, PIM1, VGLL3, RNASEL, PLAT, DMBT1, EZH2, CDK16, BRCA1, IL13, TEPSIN, BCL2L1, SMPDL3B, TFAP2C, FOS, NKX3-1, TOP1, LMO2, SERPINB5, HPRT1, DLC1, KLK2, GBX2, CASP8, POU2F1, RAN, MMP3, CRISP3, FASLG, L1CAM, GDF15, HCFC1, ALCAM, NRAS, MAPK1, VEGFB, EGR2, GRPR, CD34, FGFR4, NACC1, PASK, ABCA5, PLXDC1, RET, MAPK10, HMGCR, RHOA, GABRG2, PTEN, SMARCB1, HSPB1, JUNB, EHMT1, EPCAM, ADGRL3, BAP1, CXCL8, PDGFA, IL1RN, GLI1, CD69, SLC44A1, CHAF1A, SHH, HDAC7, MSMB, CDK9, ACACA, AFF4, FGFR3, ERCC2, KPNB1, NFKB2, EIF2AK2, ATF1, IGF2, RAP2B, AURKA, SPP1, CDC25C, ERBB4, HRAS, AMACR, SMARCC1, SMAD4, TFF1, FOLR1, MYCN, CDK4, ANXA2, AR, GNAS, APAF1, TGM2, CTSB, NETO2, IGFBP1, NEO1, FOSB, TPD52, TNIP1, RDH11, SDHC, DAPK1, MKI67, MAP3K8, LTA, FANCA, PLAUR, COL4A3, CDC25A, YES1, WRN, TNFRSF1A, MMP2, CTNNA1, ALAS1, TPD52L2, GADD45A, HSD17B4, TNFRSF10A, MSH2, ANGPT2, HIF1A, CDK7, DIO2, CDH13, TSC1, ERCC4, YWHAB, GLI2, ECI1, MLLT3, IGF2R, FHIT, LCK, RGS1, IGF1, RARB, IL12B, MYBPC1, TGFA, GAS7, MFF, PTGS1, RRAS, FGF12, MAF, MCAM, ACY3, FGFR2, CD9, CYP2C9, HSF4, JUND, BRCA2, E2F4, SOCS7, STAT3, ITGAV, MCF2, MPL, BCR, CHTOP, MLLT6, TFG, HDGF, EPS8, PPP2R1B, EDNRB, FGR, YY1, MTA1, SYK, E2F3, AKT1, MATK, GPR137B, HACD2, SDC2, TFE3, EPS15, SEMA3F, MUC1, TUBB, CYP27A1, DAB2, HTR2B, TSC2, MCL1, ST7, NR4A1, NUP98, VCAN, ERCC3, MYH11, BCL2, TIMP1, MEIS2, BRAF, NTRK2, NUMA1, PDIA5, CDC42EP5, TIMP3, CYB5A, FRZB, IGF1R, PTCH2, FGF1, CD40, E2F5, WNT10B, BAIAP2L2, ITGB1, ELAPOR1, ACP3, HMBS, FGF9, WNT1, AFF3, ATN1, TP53, BAK1, TFDP1, TFRC, KLF6, TCF7, OGG1, XRCC6, PTPRG, ST6GAL1, MPP7, MAPK14, RAD54L, SQOR, HOOK1, TRAF3, E2F2, PDGFRB, DVL3, EFS, TBP, CCND1, WAS, EPHA1, ENY2, HLF, MMP14, BARD1, CTNNB1, DDB2, VHL, PXN, PGK1, PIK3CD, CYP1B1, SNRPE, LIG4, TRPM8, USP22, PTPRH, SCD5, JAK2, DDC, IKZF1, COPB2, CASP2, SOX15, FMO5, THPO, MXD1, NOTCH1, COL18A1, GOLM1, PTK7, ETV6, BCS1L, ESR2, ARID4A, GREM2, P3H2, GFI1, TMPRSS2, COL1A2, NOX4, HOXA9, MAS1, TRIM29, GLRX2, ERCC6, NRP1, PLG, RAD54B, FBLN1, FLRT3, CRK, MYCL, ABL1, CDK10, SH3BP2, SIAH1, DECR2, TYRO3, LTBP2, PTGER3, CEP15, TRIM38, CCNH, ELK1, PDGFRA, GSK3A, CLU, CXCL9, PGF, FOSL2, CTSD, OAZ2, ATP5F1D, IFNG, GLUD1, FMOD, TAL1, XRCC1, EPN1, GNB1, RAP1GDS1, SLC43A1, RAB8A, MBD2, SEPTIN5, BMP4, CDH1, TAX1BP1, RAD52, MST1R, SKI, IMMT, EEF1A1, MDM4, BIRC3, TYMS, ETS1, ENC1, PARM1, PLA2G2A, FLI1, THBS2, MTPAP, IL11, TPR, CD82, NOTCH4, CD38, TNFSF8, LIF, NFKB1, NPEPL1, TGFBR1, AIM2, LAMB1, TNFAIP1, EGR1, CD44, RRAGC, IRF1, EVI2A, RAD23A, MARVELD3, TGFB2, CDKN1B, CCK, PCNA, MYBL2, ETV1, PIK3CA, ROS1, NTRK3, TNFRSF10B, AKT2, SCARB2, CASP10, ARHGDIB, EGFR, TNFRSF11A, CCNE1, TIMP2, G2E3, ZNF511, YWHAZ, DCN, CSF3R, CTHRC1, APC, CEBPA, DEK, BIRC5, IL2, FGF2, NDC80, ATP5PF, WNT2, TRPS1, MEF2C, PTPRF, TGFB1, ANK3, TNFRSF1B, BTK, ITPR1, RALB, SLC20A1, KDM4B, DIRAS3, MARCKSL1, MALL, RBBP5, NFKBIA, KRAS, TLX1, NOTCH2, PLAG1, ACOX1, DLG3, SPI1, PRSS8, LCN2, SPARC, IL12A, XPC, MLF2, ITPKA, NBL1, AZGP1, MOS, RARA, SPDEF, CSTB, INHA, MSR1, SYT4, CDK6, LIG1, CTTN, NQO1, RIPK1, AURKB, PHF8, AFDN, DDIT3, ESR1, PTGS2, ELK3, IGFBP3, TNFSF10, EGF, FLT4, CCNB1, CCNC, KRT5, RB1, STARD10, CSF1R, PPIA, NGFR, CBLB, PTHLH, NF1, SLC14A1, THBS1, ING1, FER, UBE2L6, MEN1, BUB1, CDK2, CAV1, ERCC5, HELZ2, POLR1C, MMP1, CCND2, ERBB3, FDPS, CDKN2D, SORD, MYLK, HCK, PDLIM5, FGF5, EDNRA, FES, CDH11, TGFB3, ANPEP, VAV2, FGF8, SLC45A3, PTPRN2, MALT1, BGN, RHOH, BAG1, NTRK1, GMNN, PMS1, INHBA, PLA2G7, IL6, MTR, CRACD, STAT5B, ITPR3, ILK, RLN1, CD4, NOS3, RUNX1T1, KRT15, IFNGR1, AHR, C1orf115, ERCC1, KLK4, TGFBR2, MAOB, IFNGR2, CCN2, GAS1, PDGFB, FXYD3, HBEGF, RBBP6, HOXC6, TNF, WNT8B, HDAC9, ETS2, ARNT, XRCC5, KDM5A, MLF1, FGF3, PURA, ISL1, BAD, SIGMAR1, COPS5, EPO, TPX2, CDC25B, DNAJB1, CRIPTO, MECOM, RBL2, VBP1, WEE1, MCM7, PGR, WNT5A, LIG3, RNF2, CRIP1, EVX1, ARMC5, APEX1, RECQL, TCF7L2, MCC, DOCK5, SERPINE1, KLK3, IL1A, CDKN1A, TP73, IL1B, STEAP1, GEMIN4, REPS2, TMEM45B, DGKA, NAAA, PML, HPN, STAT1, SF1, ALOX12, MRE11, CREBBP, XRCC4, ZNF146, MLH1, TNFRSF21, CHGA, GLI3, GRB2, RNF114, DDX6, CDKN3, GUSB, MSH3, FLT3, RAD51, ERN2, IGFBP2, IGFBP6, ZNF655, YIPF1, MET, THSD1, ACTG2, CDKN2B, IGFBP5, GSTT1, VAMP2, RLF, PRKAR1A, LMO1, EZR, REL, CD59, GSTP1, ZFP36, IER3, BIRC2, LYN, DKC1, CDKN2C, TIAM1, FGF7, NAT2, PHACTR2, CTSL, STEAP2, HNF1B, GNE, TMEM131L, RNGTT, CUL2, VEGFA, ARAF, MMP10, EMP2, KIT, FAM13C, SEC14L1, TSG101, XRCC2, PBOV1, CCND3, SDHB, SRC, ABCC2, CRKL, DLGAP1, DYRK2, KLHDC4, DSP, ALOX15B, TARP, ABCG2, GNPTAB, F2R, EGR3, EHMT2, SNTB2, FEV, FBXW11, ACP2, GRB7, CYP3A5, CEACAM1, ICAM1, XPA, FOLH1, SPINT1, MSH6, MLST8, CCNA2, HMMR, SNTG1, PPARG, BCL3, BIRC7, E2F1, SFRP4, TRAF4, RNF185, PAGE4, KDR, TOP2A, WNT2B, SKIL, DHX9, MTPN, TEK, MXI1, ELL, AREG
